Paper: PMC6721308
Source: Rummagene, which extracts columns of genes from supplementary tables. Genes are given as human symbols even where the study used another organism, and not in the table's order.

Column: brainsci-09-00196.nxml--KEGG
Caption: part, of which nine genes were upregulated and seven genes were downregulated in SH-SY5Y-Aβ-αT (**Table 4**)  Genes significantly affected by Aβ and α-tocopherol involved in the autophagy–animal pathway. To each gene in the first column, the expression value in each group, the fold change that was computed as the Log2(SH-SY5Y-Aβ versus SH-SY5Y-Aβ-αT) and the name of the related protein in KEGG were associated. The values were rounded to the second decimal digitCTSBCTSLCTSDSTX17LC3ATG3ATG4MRMR3UVRAGAMBRA1VMP1WIPIULK2
Genes (10): STX17, CTSD, AMBRA1, ATG3, MAP1LC3A, CTSL, UVRAG, VMP1, CTSB, ULK2
